Paper: PMC10634839 (part 2 of 2)
Source: Rummagene, which extracts columns of genes from supplementary tables. Genes are given as human symbols even where the study used another organism, and not in the table's order.

Column: media-2.xlsx-S16-Unnamed_1
Caption: allele frequency (MAF) of ≥ 0.01 across autosomes and the X chromosome (Table 1; **Tables S1**)
Genes (1317): IQCN, HCRTR2, AAGAB, SULT1C2, CLN8, SIDT2, WARS1, DMAC2, ZNF800, ACVR2B, HAX1, LRRC10B, MED24, TBC1D14, SUSD2, CBY1, LRRC24, NPC1, USP19, XPO6, NIPSNAP1, RCVRN, CDK11A, FLRT2, MAST1, SPOUT1, MMP16, NDUFS3, FGF2, SPTBN1, FBXL18, SLC5A11, SRR, MRPS14, CIAO3, UCN2, SLC38A2, FERMT1, PPP5C, CLCN6, HHIPL1, ENTREP3, NDUFAF3, TRIM24, CCT6A, SH2B1, VPS13A, PLEKHO2, DDX5, TSHZ2, HERC1, TMEM115, HOXC5, EIF4G2, PLTP, PAFAH1B2, APOC2, PRR16, DET1, ZNF827, LRRC69, CABLES1, SPECC1L, MTCH2, KLF3, GPBAR1, MAP6D1, NDST1, FHL3, TIMP4, AKT1, IGFBP5, CEBPA, ERGIC2, CDK2AP1, LIMK1, ADM, ARNT, PKN3, TSPYL6, PHC2, MRAS, CEP68, TNFSF10, DPYSL2, C1orf56, PPP1R13B, TGFB1, BARX1, VMA12, PTPN11, RHBDL2, CDKN1B, PCYOX1, PRDX5, ADK, PCNX1, HMGB1, N4BP2L2, TNFAIP8, HTT, ZNF703, CYP17A1, RGS17, ARL14EP, ROM1, LMX1B, UBXN7, EPN2, NTN5, ENPEP, CIAO1, SKAP2, CPT1A, A2M, ZNF470, GPER1, TMEM176A, C19orf47, PRUNE1, FKRP, CAD, KDM2B, SPRY4, CYP2A6, CTNNB1, TUBG2, MARCHF5, KCNJ2, TIPARP, HIP1, ANKDD1B, TNRC6B, FARSA, ADH1C, TBL2, CHAC1, H2BC5, HMGCR, ZNF638, PSTK, RAB26, INKA2, ZNF582, JPH2, IRS1, ZNF652, LRRC45, SUOX, PLEKHM2, TMEM176B, VN1R1, CLIC4, TMEM81, RAPGEF5, BMP1, EXOSC5, MAST3, TSC22D4, KDSR, LITAF, WDR55, DAGLB, SRRT, VEGFB, IP6K3, THNSL2, CCND2, PIDD1, RMI1, CABIN1, ACSS1, ATP13A2, CAPRIN2, NET1, KLC1, FUBP1, RMDN3, HLA-DQB1, EIF3CL, SLC25A12, SH3PXD2B, CDKN2B, PSMB7, FAM234A, EMG1, DOC2A, GATD1, YWHAZ, HM13, MAP1B, RPS6, CNIH4, PIM3, ACVR2A, ARHGEF19, CATSPERZ, SP4, NAB1, GNA12, LTBP3, ZNF148, APOL6, PROX2, GAB2, PDGFC, LOC400499, PDIA3, QRICH1, CYSTM1, ACOX1, TAL1, AP5B1, RNF40, TSLIG2, CD81, SCD, MUSTN1, NICN1, CEP83, TIMM17A, ZNF142, TERF2, STC1, AMT, PFKM, PKP4, MEGF9, NDUFA7, UQCC1, GJA1, PTH1R, PITPNC1, ATXN2L, FABP1, ZNF571, LAMP1, ADARB1, HIPK2, HLA-DRB5, PLA2G6, HMGN3, FOXN3, GFPT1, ZIM2, SLC12A8, POLM, DNAH17, ZNF362, MB, KLF13, CADM2, SMC4, TTC9B, GOLGA4, TESMIN, CTNNAL1, IZUMO4, MDK, HOXA11, OGFOD1, TSPAN4, TIGD6, MAK16, TRIM63, NDUFA2, DCAF16, KANK2, ETV5, INTS4, EFNA1, ACTN3, GALNT6, MED19, DLG1, ASXL2, CDH13, ABTB1, FLNB, WBP4, NDUFS5, SLC2A4, SCAMP5, UBAP2L, SLC33A2, ACE, DHX36, OGFOD2, YDJC, LEPR, KPNA2, EXOSC6, LMF1, CHSY3, NUDCD3, LRRFIP2, PRR15L, ZSCAN29, FDPS, GYS2, SLC26A1, FAIM2, MLXIP, LDLRAP1, UBE2Z, ZKSCAN5, YLPM1, TLR9, CNTLN, TCEA2, COMMD7, ARL17A, TRMT61B, SERPINF2, APOL5, ID4, GSTT2B, PFDN1, PDGFD, CELF4, AKTIP, GIGYF2, BLTP3A, SPATA25, SNX31, COPRS, SMLR1, ATP8B3, ALOX12, TRIM8, TUBB8B, SF3A3, UBAP1, DNMT3B, PRR14, CYTH1, BRWD1, RBPMS2, PROCA1, NBPF1, R3HCC1L, SHBG, GIN1, RAB24, EYA3, CITED2, NPIPB9, SPATS2, HDGFL3, NPEPPS, DAB2, EDC3, CEP170, HYAL1, TET2, RBBP5, PGP, SIRT4, ATP6V1G2, KCNJ12, GEN1, MZF1, PCOLCE2, PNPO, NDUFAF6, CASTOR1, IK, SPRYD4, ADAM10, HOXB9, EIF2B2, EEF1A2, HOXA9, TSEN2, SLC19A1, NLRC5, THAP9, ESRRA, ZNF672, PTCH1, RIMKLB, IGFBP6, SV2A, YES1, ARPIN-AP3S2, FARP2, GTF2IRD2, ZNF263, XKR9, NUCKS1, RALY, HCAR2, ZNF641, CCDC61, SLC4A9, RBP4, CPXM1, KCNU1, CRTAC1, CYB561D2, LEKR1, PKD1, MBD2, ZCCHC8, ABCG5, SLC35E2B, NR1H3, CHST4, MECR, COL16A1, DNAJC11, DPY19L3, IRF2BPL, YIF1A, TP53, FNBP4, PHYHIP, DDX17, CD163, C1QTNF4, DYNC2LI1, DNAJC5, GPX1, TMEM127, PLD3, SGCB, JOSD1, LTBP2, AAMP, CEP76, APOC4, SSH2, RABGAP1, CNOT9, LRRC14, FILIP1, EDNRB, ATG9B, INTS11, RNF207, STEAP1B, ERLIN1, RAD9A, TRAF4, IRAK1BP1, DCLK2, ARPC2, AFAP1, HBEGF, DYNC1I2, EEF2, APOB, SNAPC4, TMEM108, ZFP1, CENPP, ZNF200, WASF3, FADS1, SPATA2L, RHOA, MICU1, OBI1, RNF130, LPL, ADAMTS7, CCS, SRD5A3, CLOCK, SPAG4, PDIK1L, ZFHX3, CENPO, CENPW, IRX3, NFATC4, RFTN2, ITGB5, ERBB2, TBC1D13, PSRC1, NIPSNAP2, ANAPC4, THAP3, SPATA17, HPR, MRPS6, EXOC4, FOXN4, TMEM147, MST1, MTRFR, NRG1, E2F1, TAS1R3, SSTR2, NEIL2, YJEFN3, MRPL21, HMGXB3, HNRNPK, PRKAR2A, SOAT2, USP53, RNF123, NOP58, PCMTD2, IZUMO1, BMF, CLCNKB, SLC33A1, TLCD1, ACOXL, RAB1A, EHBP1, CDC16, GYPE, GALNT2, TRIM65, ZDHHC6, KANSL1, RGS19, TRIOBP, NDUFS1, KIZ, DLAT, TOMM22, ESRRG, PNPLA3, DAB2IP, KDM3A, HSD3B7, TRAF1, WNT6, PIH1D2, CDH11, TMEM258, FFAR4, AP3M1, PTTG1IP, ACAP3, ASCC2, SAXO1, DDT, HOXB7, PDCD6IP, GSTM2, C1S, AAK1, POLR1A, MKRN2OS, EPHA2, ERLIN2, SMARCA4, MAFF, B9D1, PHLDB2, GOSR2, M6PR, RPAP2, GSTM4, CCNE2, HSPA4, RIC8B, KLHDC10, HERPUD2, DGAT1, DALRD3, EFEMP1, STEAP1, SCAMP3, HOXC4, NPAS3, DENND1A, SNRPC, RBCK1, ILRUN, HLA-B, FEN1, COL7A1, PPP2R1B, CNIH2, NAGLU, STAB1, HAUS6, CPSF4, FKBP2, ADAMTS9, EPM2AIP1, SENP7, LRIT3, ATRAID, ZDHHC24, IPO8, B3GNT9, ACER2, ZBED5, PLK2, GH1, LIPA, DNLZ, ZNF554, ZMIZ2, CDKN2C, SNN, SLC20A2, NADK, TRAK2, ORC4, COL5A3, SLC2A11, MLXIPL, ATP2A3, UPF3A, SDHA, PDF, NEURL2, SMG6, FGR, COX5A, EFCAB5, HERC4, NAA60, RASSF1, CXXC5, GSTM1, RAC3, SORCS2, ADGRG6, PCGF3, GSC, AXIN1, ZBTB38, ITCH, TUBA1B, ARFRP1, WDR12, GPCPD1, EML3, PABPC4, TCTA, NUTF2, NANP, MOGAT2, CBX3, SLC14A2, HDDC2, VPS37D, GIMAP4, ERLEC1, HSD17B12, MPDU1, BNC2, DDTL, ZBTB20, BMP7, CACNB3, STRBP, TRMT6, ZNRF3, BCL2L2, ULK3, TEFM, UBE2I, CDH1, MTSS2, APOE, ZNF23, ARHGEF25, UBASH3B, PACS1, COL4A1, TMEM150C, TOM1L2, B4GALNT1, LOXL1, NFKBIL1, IRF5, SPDYE16, SLC12A4, GPAT2, PISD, MSX1, CHFR, DISP2, POR, CHMP3, STK24, ZNF646, DCBLD1, CLN6, FNDC3B, NFS1, EXOG, TRIM73, CETP, SLC5A6, PWP1, THBS3, KIAA0753, VAMP5, ZSCAN9, PGAP3, IL6, SHTN1, CYBRD1, BCKDHA, PRRX1, MXD3, EDNRA, ACP1, RPS6KB1, SLC48A1, NME7, ABCA1, VPS53, CD300LG, PHC1, TOP3A, ZNF76, ABCA8, NRN1L, NFE2L3, TFDP2, CLDN23, IGHMBP2, ZDHHC1, ARHGAP1, ZNF667, HYOU1, PRDM8, MARK3, INHBB, C20orf203, FNTA, BTD, PDE3A, SLC67A1, RBPJ, INSR, ZFP28, LTBR, PNKD, ZDHHC18, SIK3, PSMG1, FAM162A, ELL, HCAR3, RAB2A, SPDYE5, TMEM165, RNF215, HRCT1, CCDC116, ELL3, VIT, SIRAL2, TUBGCP4, BNIP3L, HLA-DQA2, CYP1A1, KIF24, TSSK6, CES1, CMIP, CIMAP1A, TMEM60, GPR88, EDEM3, AGAP5, GRM7, PHTF2, SERPINH1, LMAN1, ATP5MC1, LRCH1, FLII, FAM117B, IMP3, AGPAT5, DRG2, EML6, IP6K2, FXYD1, COPG2, USP37, OCEL1, PAWR, SNX19, NEDD4L, FCGR2A, EIF4A1, SKA2, PROCR, MUC1, MPHOSPH9, FAM13A, KLHL8, SERPINC1, PSMC3, ADAM17, ZNF71, CDAN1, JAZF1, FGF9, CRIP3, DNAH10, ARID5A, LHCGR, USP14, FAM180B, CEP95, TSC22D1, SIRT3, RMC1, FRRS1L, TSC22D2, SLC37A4, AGMO, DDX42, LLGL1, BCL2L11, UBTD2, NBEAL2, VIL1, SH3TC2, FLT1, PHIP, TRPT1, EIF2S2, TMEM170A, ATP5MC2, PACRG, PALM2AKAP2, TRMT10A, FCGR2B, CCDC97, TMEM219, TMEM167B, TSC2, SLC26A4, PEG3, SDC4, METTL21A, RNF181, RNF103-CHMP3, CD79B, NPIPA3, PTPN23, MRPS30, CDYL2, COX14, CWF19L1, ABCG8, MLH1, ILF3, SNX11, MAPK15, ERICH4, XRCC3, REEP2, KSR2, HCN3, NAA16, CORO6, SF3A2, ICA1L, BDNF, MARCHF2, THRB, RSPO3, ZNF668, TTC19, TPRA1, GUCY1A1, TIGAR, ME3, UQCC5, NT5DC1, SCAMP2, VGLL3, ABLIM3, VEGFA, NEK4, RETSAT, ATP1B2, TNFSF13, CAMTA1, PLCE1, TUSC3, RYK, CSF1, NOS3, CEP192, MTA2, SSR3, CCDC12, GLP2R, HDGF, PLEKHH2, MYCBP2, TRIM5, NID2, HOXB6, ROCK2, PSD2, SETD9, HMGN2, EML1, PLPP3, PPP1R16A, UBE2L3, MACO1, METTL25B, VAMP2, PRMT6, SENP2, LILRB5, TPGS2, IDUA, HSPBAP1, AP3S2, HBZ, GID8, DMRT2, TRIM28, ACHE, DLC1, UBALD2, DPAGT1, BMP2, MFAP5, G6PC2, TSKU, MAEA, YAP1, SKIC2, SRA1, RTN4, CCNA2, SLC9B1, CEP170B, ANK1, ATP10A, PLA2G4B, S100PBP, FAM185A, PLCD4, EVI2A, MPP3, PPM1A, GAS6, FDX1, MST1R, XPO1, GLE1, BAG6, UTP11, MCRS1, BCS1L, EGFL8, IKZF4, MPV17L2, JMY, HAGHL, RAPGEF4, ACVR1C, RSBN1L, CRLS1, SLC27A4, TRAF3, SLC16A13, NISCH, MPND, ATP13A1, RFX7, RPP25, MKRN2, MAST4, RNF112, ZBTB7B, DLD, AIF1, FAM227A, FAM219B, GNMT, TAF11, MYO15A, VIRMA, NMT1, PLEKHH1, ARSG, PLEKHA1, THBS1, MAST2, CARF, PLPP5, COL6A1, MGA, GCDH, SSC4D, MAP3K3, BSCL2, BAZ1B, GSTM5, PEMT, PNPLA2, AGPAT4, SPATA31C2, ATF1, FUT1, TBX15, FGFR1, NSFL1C, TRPC4AP, STARD3, ITGB6, ARL17B, IGF2BP2, H2AJ, FN3K, NSG2, ZGPAT, CILP2, THRSP, TRIM13, IFI35, CPNE4, NCR3LG1, CD40, UBE2R2, ZBTB45, RBL2, MAP2K6, XPR1, FNIP1, PGAM2, SBF2, RNF157, TCP11, PRIM1, WDR76, HMGXB4, GRB14, ATP2B4, MIF, PMPCA, PRKD1, FPR3, SEMA3C, PDCD5, IPPK, C1GALT1, PHF19, GSTM3, ATP2A1, POFUT4, WIPI1, NPIPB7, LACTB2, TEX9, DNALI1, MRPL38, DEF6, ATF6B, CCDC92, CDC20, IFT38, LAMB1, ZNF713, NDRG4, MAN2C1, JMJD8, HMBS, ALDH2, RRBP1, USP36, DNAJC13, RFT1, GSDMA, ZNF341, SEMA5A, IVD, RBM6, RPS26, RFLNB, KIF3B, RERE, SOX7, AFF3, DTD2, SHANK3, LIME1, CPA1, TOM1, ISYNA1, FES, TMBIM1, SREBF1, PXMP4, MYO9B, MCL1, GUCY1B1, AP1S1, TEX14, FCGRT, CFDP1, FBF1, ADH1A, YWHAQ, C4A, SREBF2, FST, CPEB4, ZC3HAV1, RALGAPA1, EIF3C, SNX10, CORO1C, SLC24A1, RANBP10, SDC1, PTGER3, HOXC8, STMN3, MFAP2, CLEC4M, PGS1, EXOC7, SHROOM3, LMBR1L, ANKRD44, OR51E1, L3MBTL3, NTHL1, LMAN2, ZNG1A, HLA-DRB1, BAG4, EXOSC10, SLC2A4RG, PCK1, ITGA9, CIRSR, QTGAL, SEMA3B, UBAP2, TCF21, ARG1, VCAM1, COG8, NF1, JMJD7-PLA2G4B, GNL3, NBEAL1, ABHD12, DTX2, MAPKAP1, SEMA3D, KDM4B, PHF20, ODF2, EYA2, DEGS1, PLXND1, SPAAR, IGSF9B, C10orf88, ZC3H12C, FURIN, ADCY3, NFIX, MEAF6, BRI3, EYA1, RNFT1, SLC12A5, RPUSD2, NEIL1, CPA4, MEST, ZSCAN26, TMX2, LNX2, C14orf39, HIRIP3, ZBTB42, MLH3, PEX6, JMJD1C, NFE2L2, EEF1AKMT2, DPYSL4, TFEB, ELMO3, BCL7B, COL8A1, ASXL3, KAT8, OTUB1, CEBPG, CPA5, FRK, ZMAT2, SENP3, XYLB, ZNF664, TMCO6, DNASE1, MXRA7, BRICD5, NPNT, CTSB, CALR, MPI, HINFP, RBFOX2, CSK, PELO, QKI, HORMAD2, LSM4, C4B, FGD5, BNIPL, PPP1CB, LRRC37A2, DPP3, AOC1, LIG3, RRAGC, PRDM4, IFT81, GSK3B, LEMD2, ATP8B1, PLXNB2, OVCA2, EMILIN2, MYH7B, YPEL4, RGS12, RHBDL1, SEMA3F, SETD2, EEF1G, ASB16, TIMD4, HOXB8, GNAI1, WDR81, LRRC8C, ENDOG, ZFP36L1, DHODH, DGKQ, SSBP4, PPP4C, USP35, SPTAN1, EVI5, SSC5D, TRPS1, ZNF419, GPC6, ELOVL1, PGPEP1, POLI, MFSD6, MAFB, DND1, KMT5A, RTN4RL1, LIMD2, TTC39B, CDK11B, ITGA1, AGER, BCKDHB, STK36, TTC12, LKAAEAR1, UTP4, UPK3B, SESN3, ZNF513, ZZEF1, SEL1L3, MRPS26, NUAK2, LRP3, TC2N, CCDC77, MSH5, WIPF1, BLOC1S2, ZNF100, STEAP2, OPRL1, LASP1NB, MIP, SDCCAG8, ARPC3, HNRNPA2B1, MVB12A, CAND1, MCF2L, LLGL2, ALKBH5, ZNF408, TCF7, MTREX, DGKD, GRIK2, RSRC1, GNAI2

Column: media-2.xlsx-S16-Unnamed_4
Caption: allele frequency (MAF) of ≥ 0.01 across autosomes and the X chromosome (Table 1; **Tables S1**)
Genes (1325): GID8, TRPS1, TIPARP, RBL2, KLF3, PDGFC, THRB, TAL1, CTSB, TFDP2, NPIPA3, CCDC12, CBY1, SIDT2, LRRC45, FAM234A, UBTD2, FFAR4, BSCL2, YJEFN3, NEURL2, HTT, BRI3, TMEM176B, GJA1, TCF7, TCTA, XPO1, DND1, FHL3, DPY19L3, NEK4, NFE2L3, DAGLB, SLC25A12, SPATA17, EMG1, ASXL2, STK36, ZNF664, ZNF362, ELL, CD300LG, RAPGEF5, TUBGCP4, STC1, RCVRN, OPRL1, NID2, NISCH, CDKN2B, HLA-DQA2, HOXC4, GSTM3, ISYNA1, LACTB2, PLTP, ITGB6, FDPS, BCL7B, MXD3, EYA3, KPNA2, MRPS6, ZNF341, INHBB, MDK, RSRC1, CTNNB1, DLG1, DALRD3, KCNJ2, CDK11B, EHBP1, CYTH1, APOL5, SRRT, DGKQ, EXOSC6, SPOUT1, PKP4, INTS11, QRICH1, ATP13A1, CAMTA1, CDYL2, QKI, POR, HNRNPK, VMA12, MSH5, PNKD, BMP2, BRWD1, OTUD7B, PLEKHO2, CD79B, FCGR2B, H2AJ, LEKR1, TBX15, LIG3, RSPO3, RRBP1, SKAP2, ATP2B4, DYNC1I2, HERPUD2, SSH2, ADM, NR1H3, SSR3, RBPMS2, PPP5C, CES1, RYK, CNTLN, ZBTB45, HCN3, NLRC5, LIMD2, IGFBP6, PKN3, ARNT, ALKBH5, BCL2L11, BARX1, LMF1, ZC3HAV1, NDUFS5, R3HCC1L, CD40, HBEGF, ARL17A, FOXN3, SRA1, NFKBIL1, NDRG4, CHFR, NME7, GPX1, ZNF652, VIRMA, CIAO1, HBZ, BNIP3L, ZNF263, FEN1, TMEM258, ALDH2, FGR, ITGA9, PHYHIP, PALM2AKAP2, ACVR2A, PDGFD, CDK11A, ZNF641, IZUMO1, MAP6D1, TSEN2, MLH3, CYSTM1, HMGXB3, ANK1, RFLNA, S100PBP, PGPEP1, DLD, CHSY3, KLF14, MACO1, ABHD12, SPECC1L, IP6K2, HMGCR, LMX1B, ZMAT2, SLC48A1, SP4, SF3A3, ACHE, SH2B1, PHF19, RNF157, SLC5A6, UBAP2L, SLC33A2, THBS1, LLGL2, AKT1, MARK3, NUCKS1, ZDHHC18, PDF, CDK2AP1, STEAP1, MAPK15, ZBTB38, TMEM127, MGA, MRPS30, XRCC3, TIMP4, CEP170B, BCS1L, BAG4, CATSPERZ, MAPKAP1, KIF3B, TGFB1, NCR3LG1, MLH1, PAFAH1B2, MRPL21, ARID5A, TRAK2, MECR, VEGFA, SLC33A1, USP14, GAB2, CWF19L1, MUSTN1, MRPS26, FARSA, CDH1, CHST4, GYS2, ACSS1, LTBR, HYAL1, SPRY4, ZNF513, ZBTB7B, PROX2, SGCB, FDX1, PDCD6IP, EML6, HIP1, TMEM150C, LIMK1, FPR3, ODF2, KCNJ12, TOM1L2, EXOG, WDR76, SMC4, BCL2L2, SLC2A11, ZKSCAN5, EEF2, PROCR, ASB16, PIM3, AGPAT5, ARL14EP, RABGAP1, SOX7, RSBN1L, MPI, TEFM, DENND1A, JMJD1C, NFIX, INKA2, WDR81, PTGER3, IGHMBP2, TFEB, PRUNE1, ATP2A1, CSK, COL6A1, PIDD1, KSR2, PGAM2, H2BC5, CYB561D2, DGAT1, DNALI1, LTBP3, TBC1D13, USP37, LAMP1, AP1S1, PRIM1, NAB1, RPP25, PPP1CB, PSD2, C1GALT1, PPP2R1B, NF1, BLOC1S2, YLPM1, USP35, RHBDL1, MTCH2, HIPK2, GLP2R, PGS1, ELMO3, EIF3C, LHCGR, MAP3K3, ZC3H12C, RNF207, LRCH1, PPM1A, ZNF419, EDNRA, EXOC4, PLPP5, AIF1, CPEB4, TMEM219, BCKDHB, LEMD2, IGFBP5, ATG9B, LIME1, HPR, CAD, CCT6A, NBEAL1, ZGPAT, CASTOR1, OBI1, ELOVL1, ERGIC2, NEIL1, PRDM4, THAP3, ATP1B2, PLA2G4B, RNF112, OVCA2, ACE, GSC, HLA-DRB1, SRD5A3, ZDHHC1, DTX2, PSMC3, PACS1, EIF3CL, MYH7B, KAT8, C1S, ATP5MC1, MKRN2, HOXB7, CCDC97, TCF21, ZNF638, DNASE1, GRB14, C4B, HMBS, NSG2, RNF130, SLC12A5, HLA-B, CIRSR, FLRT2, GSTM5, YDJC, APOE, IFI35, HLA-DQB1, SMG6, YWHAQ, SIRAL2, FURIN, SKA2, MXRA7, ARSG, TSLIG2, AOC1, USP36, PSRC1, IFT38, SDC1, VN1R1, SEMA3F, KIAA0753, MAK16, RMDN3, RALY, SLC4A9, SHTN1, IRS1, TRPT1, KLHDC10, ADAM10, DMRT2, GALNT6, ZSCAN29, PLXNB2, RANBP10, BRICD5, APOL6, RBM6, FAM13A, DAB2, CDH11, PRKAR2A, TMEM81, COPG2, CETP, DDX5, NPEPPS, LRRC8C, CCNA2, DHODH, FNDC3B, DAB2IP, APOC4, TTC12, ZBED5, GLE1, RHBDL2, ZSCAN9, GSDMA, TRIM24, PITPNC1, NPIPB7, TIGD6, TRIM28, TBC1D14, MYO15A, ARHGEF19, AKTIP, TRMT6, IGSF9B, DTD2, RGS12, MAP2K6, NDUFAF3, PHC2, HCAR3, TRIM8, THNSL2, CDC20, CPA5, FGF2, TTC9B, LRIT3, HSPBAP1, KLHL8, IL6, PPP4C, OCEL1, FKRP, ZNF667, HERC4, ZBTB20, RNF215, TUSC3, SDHA, TOM1, RNF40, CDKN1B, SCD, SEMA5A, HMGN3, HOMEZ, NDUFA7, SREBF2, EML3, ATF6B, AAMP, SUSD2, FGF9, SERPINH1, ZNF148, NIPSNAP1, RBFOX2, TOMM22, ZNG1A, ALOX12, PLA2G6, GSTM4, SLC67A1, TET2, GPCPD1, ZMIZ2, C10orf88, SPTBN1, INSR, FOXN4, G6PC2, NICN1, LNX2, ATP8B3, CLOCK, PHC1, TUBA1B, DNAJC5, GOSR2, ZNF23, FBXL18, ZNF571, AAK1, GPBAR1, BNC2, FRK, APOC2, ATP5MC2, SMLR1, GEN1, CSF1, SEMA3D, FGFR1, METTL25B, FKBP2, FLNB, PSMG1, CPA4, ADAM17, MFSD6, RMC1, CNIH2, YPEL4, HERC1, ELL3, CEP83, TMEM115, VAMP2, SLC5A11, WIPF1, ENDOG, ATXN2L, HAX1, BTD, MUC1, MICU1, KDM2B, EFNA1, LKAAEAR1, CLIC4, LRRC69, SHROOM3, DHX36, CLCN6, AGMO, THRSP, CIMAP1A, DCLK2, MTSS2, OGFOD1, UQCC5, MPV17L2, ACP1, AP3S2, GYPE, SNRPC, UBAP1, MCL1, TSKU, LRP3, MFAP5, MAST2, SDC4, STEAP2, PDIK1L, CEP170, HHIPL1, COG8, ZNF713, PFKM, MEAF6, CABLES1, RNF123, BTBD8, TMEM108, HOXC5, STEAP1B, NDUFAF6, C1QTNF4, CENPW, ZNF646, SENP2, GIMAP4, MUC8, RASSF1, MIP, CCDC116, IK, NRG1, SLC20A2, LAMB1, SIK3, NOS3, SLC16A13, OGFOD2, LOXL1, PLCD4, RNF103-CHMP3, SPAAR, PRR15L, ZFP28, KIF24, HYOU1, IZUMO4, UBAP2, RAB24, DNAH17, HSD3B7, NDUFS3, THBS3, HDGFL3, ZNF142, HNRNPA2B1, MTA2, ZDHHC6, SDCCAG8, SSC4D, SLC35E2B, LTBP2, STAB1, WNT6, TSC22D2, BMF, SMARCA4, SESN3, GNL3, RETSAT, NFE2L2, CXXC5, GPIHBP1, USP19, ZNF76, DMAC2, PXMP4, HLA-DRB5, COX5A, TRMT10A, TLCD1, MLXIP, LMAN1, TIMM17A, ICA1L, AP3M1, COL7A1, ENTREP3, RAB1A, TCEA2, CADM2, GTF2IRD2, CEBPG, PHF20, HOXC8, SH3PXD2B, CLDN23, FGD5, ASXL3, RNF115, ZDHHC24, CLEC4M, SNN, ERLIN1, PLEKHA1, EIF4A1, NTHL1, NMT1, TIMD4, SCAMP5, STMN3, HMGXB4, PRDX5, DDX42, AXIN1, UBE2I, CDC16, SSC5D, WDR12, HOXA11, SNAPC4, FNTA, HOXA9, ATRAID, FAM185A, RGS19, UPK3B, FAM117B, PFDN1, DNAJC13, EEF1AKMT2, ZNF668, B9D1, UBXN7, EDEM3, GNA12, USP53, CRTAC1, SPTAN1, ACER2, ERLEC1, ABCA8, GUCY1B1, LMAN2, DRG2, EFEMP1, TNFSF13, CNOT9, COPRS, DGKD, ORC4, PRRX1, JMJD8, DCBLD1, PNPLA3, B3GNT9, SH3TC2, ATP8B1, GCDH, KANSL1, NSFL1C, SLC19A1, UBASH3B, COMMD7, COL16A1, KMT5A, VIT, CCNE2, TMBIM1, SPATS2, LEPR, UPF3A, ADAMTS9, NPIPB9, FAM180B, KCNU1, MAST3, RPUSD2, TTC19, TSSK6, PACRG, PHLDB2, TAS1R3, NTN5, RGS17, FADS1, TRIM13, TRIM63, FERMT1, TSHZ2, WDR55, ABTB1, BAZ1B, EEF1A2, RNFT1, HCAR2, SERPINF2, EML1, MZF1, MLXIPL, DLAT, ATP6V1G2, PHTF2, GNAI2, DDX17, ARHGEF25, RAPGEF4, L3MBTL3, SLC14A2, CALR, GNAI1, UCN2, SRR, RPAP2, C20orf203, ADARB1, ERBB2, SLC27A4, ZIM2, EFCAB5, CCDC61, HDDC2, FXYD1, PNPO, ZNF408, SV2A, MRPS14, SUOX, MSX1, MST1, PHIP, CACNB3, SETD9, ITGB5, MPHOSPH9, LASP1NB, VGLL3, CENPO, LLGL1, DNAJC11, YAP1, AMT, RFLNB, ILRUN, PNPLA2, DNAH10, TP53, TTC39B, MPDU1, MTREX, SLC12A4, WIPI1, ESRRA, ZNF582, CITED2, TAF11, VCAM1, HORMAD2, GIN1, GPR88, N4BP2L2, SBF2, EXOC7, NBPF1, ZFP1, PROCA1, JMY, MKRN2OS, ACAP3, GOLGA4, TMEM165, SERPINC1, COX14, CMIP, RFTN2, IKZF4, ARPIN-AP3S2, EPM2AIP1, CEP76, LRRC14, CRIP3, ADCY3, MYO9B, MAN2C1, FAM162A, GSTM1, SOAT2, TSPAN4, COL5A3, PCK1, THAP9, ABCG5, MBD2, CARF, PPP1R16A, PTH1R, ATF1, HMGB1, CCDC77, TBCE, DNLZ, CPA1, PEX6, MMP23B, BDNF, HINFP, FNBP4, TOP3A, EXOSC5, ENPEP, MTRFR, EXOSC10, HOXB8, TPGS2, TIGAR, PLPP3, SPRYD4, IRX3, CELF4, DNMT3B, ANAPC4, CHAC1, RRAGC, NANP, PISD, EYA2, AGER, SPATA31C2, BLTP3A, HCRTR2, ANKDD1B, APOB, LRRFIP2, GPER1, C4A, PLD3, RALGAPA1, MRAS, XPO6, RAB2A, NET1, JMJD7-PLA2G4B, ARPC2, RNF181, KANK2, EIF2S2, VPS37D, ACVR2B, RAB26, NIPSNAP2, NFS1, FST, SEL1L3, NUAK2, EIF4G2, GH1, KDM4B, IP6K3, RERE, GRM7, SLC2A4RG, TRAF3, RBP4, C19orf47, SNX10, GSTT1, GRIK2, PGP, MB, VAMP5, TRMT61B, RPS6KB1, HMGN2, ERLIN2, AP5B1, HDGF, ZNF200, EIF2B2, TPRA1, EVI2A, VEGFB, CNIH4, TRPC4AP, DPP3, ZNF554, RMI1, TRIM73, AFF3, CPT1A, SLC24A1, GFPT1, MAFB, NPC1, B4GALNT1, NRN1L, LMBR1L, GIGYF2, CYP17A1, CPXM1, UBALD2, ZFP36L1, NPAS3, ZNF672, ATP2A3, ATP10A, CEBPA, ADK, ADAMTS7, CD163, FCGRT, EDNRB, LRRC37A2, PELO, BNIPL, M6PR, FRRS1L, A2M, ADH1A, UBE2Z, SIRT4, PCGF3, FUT1, MIF, LSM4, PRMT6, WARS1, LILRB5, REEP2, KDM3A, MMP16, NUDCD3, DPYSL2, ACTN3, VPS53, NOL12, TSPYL6, TMEM60, UBE2L3, TRAF1, SF3A2, MAP1B, SLC37A4, UBE2R2, SLC2A4, DET1, NDUFS1, GSE1, EDC3, SLC38A2, POLI, DLC1, KIZ, ETV5, DISP2, NBEAL2, EYA1, POFUT4, EPN2, PTTG1IP, TMX2, NDUFA2, IGF2BP2, CEP68, CILP2, UTP4, CPSF4, IPPK, RBBP5, GPC6, SPATA2L, CAPRIN2, FARP2, VIL1, LRRC10B, ZFHX3, YES1, SIRT3, RPS26, ESRRG, LPL, CYP1A1, SHBG, GAS6, POLM, SETD2, TEX14, DPAGT1, PTPN23, E2F1, CDH13, FN3K, IRF5, INTS4, CHMP3, TRIM65, ANKRD44, JPH2, IFT81, C14orf39, FLT1, MEGF9, SULT1C2, HSD17B12, CD81, CLN8, NEIL2, SHANK3, SLC12A8, CORO6, TNRC6B, RFT1, STARD3, FCGR2A, ASCC2, ZNRF3, JAZF1, RAC3, YIF1A, EGFL8, TMEM147, GATD1, MFAP2, CLCNKB, DEGS1, CBX3, HOXB9, XKR9, MPP3, BCKDHA, TESMIN, GPAT2, CIAO3, XPR1, PDIA3, DPYSL4, ITCH, FNIP1, UQCC1, MOGAT2, ABLIM3, SREBF1, CABIN1, SSBP4, RIMKLB, MAEA, STK24, LRRC24, HSPA4, RAD9A, WASF3, TRIOBP, CCS, JOSD1, ZNF71, PEMT, SSTR2, CLN6, TMEM167B, NUTF2, PIH1D2, TSC22D1, EPHA2, MAFF, CFDP1, TLR9, PRDM8, COL8A1, CDKN2C, OTUB1, PABPC4, GSTT2B, IRF2BPL, SNX11, CEP192, DDT, TNFSF10, TBL2, KLF13, IQCN, LIPA, ADH1C, NFATC4, ZBTB42, SLC26A4, BMP7, MAST1, PLEKHH2, RHOA, IMP3, POM121C, FLII, RTN4, ZZEF1, ACOXL, NAA60, RBPJ, IVD, PGAP3, NUDT18, TMCO6, KLC1, RIC8B, TRIM5, C1orf56, CYP2A6, GNMT, PCMTD2, TCP11, SENP3, SCAMP2, AFAP1, EEF1G, HIRIP3, ZNF703, MED24, ME3, XYLB, SLC9B1, ZCCHC8, SPATA25, CPNE4, IRAK1BP1, HRCT1, MEST, LITAF, TUBG2, PRKD1, ITGA1, TEX9, CCND2, SENP7, MCF2L, KDSR, GSK3B, MRPL38, BMP1, CDAN1, METTL21A, PLK2, TSC22D4, AGPAT4, TMEM176A, PLEKHM2, NAGLU, ZNF800, NADK, PTPN11, ULK3, UTP11, FILIP1, ACVR1C, HAGHL, PDE3A, PDCD5, ERICH4, SKIC2, ARL17B, STRBP, HOXB6, QTGAL, CTNNAL1, OR51E1, LDLRAP1, PCYOX1, NEDD4L, FES, MED19, FAM227A, PRR14, AAGAB, FBF1, PKD1, PLXND1, POLR1A, PLEKHH1, TERF2, PSMB7, GALNT2, SCAMP3, ABCG8, MPND, FABP1, ZNF470, SEMA3B, NDST1, ARFRP1, TC2N, TRAF4, PMPCA, HAUS6, DYNC2LI1, BAG6, DDTL, ACOX1, FAM219B, RBCK1, ILF3, DOC2A, ROCK2, ID4, SPAG4, ZNF827, RFX7, WBP4, PAWR, ADGRG6, MYCBP2, SNX31, CRLS1, DCAF16, EVI5, SNX19, GSTM2, DEF6, SORCS2, ABCA1, VPS13A, PCNX1, RTN4RL1, NAA16, COL4A1, PWP1, SAXO1, SEMA3C, ROM1, EMILIN2, FAIM2, HM13, GUCY1A1, PTCH1, TNFAIP8, SLC26A1, PPP1R13B, MAST4, MVB12A, PEG3, AGAP5, TSC2, ARPC3, NPNT, NT5DC1, CCDC92, TMEM170A, RPS6, PSTK, CYBRD1, YWHAZ, CAND1, MCRS1, IDUA, ATP13A2, NOP58, PLCE1, ARHGAP1, FUBP1, MST1R, CORO1C, ARG1, IPO8, ZNF100, PCOLCE2, PRR16, CEP95, CENPP

Column: media-2.xlsx-S19-Unnamed_11
Caption: allele frequency (MAF) of ≥ 0.01 across autosomes and the X chromosome (Table 1; **Tables S1**)
Genes (76): HMGXB4, DNAJA3, GIN1, KDM2A, ADORA1, XYLB, PEMT, RSPO3, SNX10, PPP2R1B, HSPA4, ELL, PBRM1, NUCB2, CAPRIN2, ADAMTS7, SUFU, CYBRD1, CPED1, MAST4, NSD1, NEK4, NAT14, HLA-DRB5, FAM13A, LAMB1, SCN4A, PLCB3, TBC1D13, RFLNA, LITAF, TNFAIP8, SLC38A9, PNPLA2, FFAR4, MPDZ, VEGFB, CCDC12, JAZF1, TOP1, UBALD2, C19orf47, RNF185, SLC35F5, ZNF436, TAOK1, SMAD3, UQCC1, KANSL1, MLXIPL, CPA1, SLC2A4, TOM1L2, CPA5, SHLD1, HLA-DQB1, DLG4, PFKFB4, PRKAG3, ADCY3, OPTC, COBLL1, MAPKBP1, CD79B, TBX18, PDGFC, CPEB4, L3MBTL3, MXD3, CNTN2, PLCD3, CLIP1, PHC1, BCL2L11, HOMEZ, TBX15

Column: media-2.xlsx-S19-Unnamed_21
Caption: allele frequency (MAF) of ≥ 0.01 across autosomes and the X chromosome (Table 1; **Tables S1**)
Genes (104): HSPA4, MMP16, COPG2, CEP43, HLA-DRB1, ADORA1, RSPO3, ENDOG, FAM13A, MRPL4, SLC38A9, LITAF, VEGFB, TIPARP, CORO7-PAM16, TNFAIP8, PAM16, RAD9A, TOM1, ZCCHC8, ROM1, CD79B, SNX10, LAMB1, PPIP5K2, PLA2G4B, ZNF436, ATP2B4, WNT16, WASHC3, MTREX, MLXIPL, PRKAR2A, MXD3, NSG2, RNF157, MSH5, MTRFR, GNL3, JAZF1, EXOG, PBX2, C19orf47, TMEM81, NCR3LG1, HLA-DQA2, CTDNEP1, NEK4, UQCC1, ELP6, JMJD7-PLA2G4B, PTH1R, SFI1, IRS1, HOMEZ, PHC1, WNT6, LONRF1, EEF1G, B3GAT3, AAGAB, CCDC12, L3MBTL3, PEMT, ABLIM3, SSC5D, ZNF664, TMCC2, SPOUT1, ADCY3, MPDZ, AK4, TRIM8, GPCPD1, LPIN3, SLC35F5, RBP4, MEST, KANSL1, CYBRD1, CYP21A2, TAOK1, PDGFC, TREX1, CIITA, TSHZ2, CPA1, CCDC92, CRHR1, EML3, NT5DC2, HMGXB4, PIDD1, ELP5, HCAR2, IPO8, QRICH1, CDK2AP1, DNAH10, PLCD3, ACADVL, HLA-DRA, COBLL1, RAB24

Column: media-2.xlsx-S19-Unnamed_22
Caption: allele frequency (MAF) of ≥ 0.01 across autosomes and the X chromosome (Table 1; **Tables S1**)
Genes (104): GNL3, ABLIM3, MPDZ, AK4, LITAF, LAMB1, DNAH10, KANSL1, ADCY3, SLC38A9, HCAR2, PLCD3, C19orf47, WASHC3, HMGXB4, PRKAR2A, JMJD7-PLA2G4B, ADORA1, SPOUT1, PIDD1, HLA-DQA2, CDK2AP1, RBP4, CPA1, PPIP5K2, TIPARP, MSH5, MTRFR, IPO8, ATP2B4, SLC35F5, HLA-DRB1, ENDOG, SSC5D, COPG2, ELP6, HLA-DRA, PTH1R, TAOK1, LINC02210-CRHR1, CORO7-PAM16, CYBRD1, EEF1G, GPCPD1, ACADVL, TRIM8, TMCC2, SNX10, MMP16, TNFAIP8, IRS1, JAZF1, MRPL4, QRICH1, PDGFC, TOM1, TREX1, CCDC12, NT5DC2, NCR3LG1, CEP43, PLA2G4B, CD79B, PEMT, LONRF1, LPIN3, ROM1, PBX2, VEGFB, NEK4, CYP21A2, FAM13A, RNF157, ELP5, L3MBTL3, RAB24, WNT16, PHC1, NSG2, TMEM81, ZCCHC8, CTDNEP1, CRHR1, B3GAT3, ZNF664, PAM16, COBLL1, RAD9A, UQCC1, WNT6, EML3, HSPA4, RSPO3, SFI1, AAGAB, TSHZ2, MLXIPL, CIITA, ZNF436, MXD3, MEST, EXOG, MTREX, CCDC92

Column: media-2.xlsx-S21-Unnamed_1
Caption: allele frequency (MAF) of ≥ 0.01 across autosomes and the X chromosome (Table 1; **Tables S1**)
Genes (24): FAM13A, TIMM17A, GALNT2, ABCG5, BCL7B, CCDC92, TCF21, ZNRF3, RSPO3, MAFB, PDE3A, GSTM5, ENPEP, ZNF664, LEPR, ABCA8, MARCHF2, LPL, STAB1, TSHZ2, INHBB, GSTM1, FCGRT, KCNJ2

Column: media-2.xlsx-S21-Unnamed_3
Caption: allele frequency (MAF) of ≥ 0.01 across autosomes and the X chromosome (Table 1; **Tables S1**)
Genes (26): BCL7B, LPL, RFLNA, GSTM5, ABCA8, CCDC92, GSE1, MARCHF2, INHBB, ZNF664, RSPO3, ENPEP, FCGRT, PDE3A, ABCG5, GSTM1, LEPR, KCNJ2, TIMM17A, FAM13A, TCF21, ZNRF3, MAFB, TSHZ2, STAB1, GALNT2
